Source: Rummagene, which extracts columns of genes from supplementary tables. Genes are given as human symbols even where the study used another organism, and not in the table's order.

Genes (8): DICER1 ERH FLNA IGF1R MCTS1 PXN RPS7 TNPO1
Column: fgene-13-889348.nxml--ID
Caption: basic classification of each gene was obtained. The results are listed in a table (**Table 3**)  The PANTHER classification system of Hub genesMCTS1DICER1ERHTNPO1RPS7IGF1RPXNFLNA

Paper: PMC9174658
